Gene lists read by software from the paper's tables and supplementary files (Rummagene). Names were converted to human gene symbols, whatever the organism studied; row order is not kept.

Genes (21): CCNF SKP2 HSPA1B RET H4C14 CYP2A7 TTYH1 TIMP2 CD28 POLR2F MUC4 CDC25C LIG3 IGFALS PC FGFR1 PSMB7 PTPN21 SULT1C2 HSPB2 RPL31
Column: 1471-2407-9-299.nxml--Name
Caption: present on a microarray. However, looking at specifically different pulsation parameters, ECT pulses yielded **3**  Genes differentially expressed using EGTDownRETRPL31PCIGFALSCD28CYP2A7POLR2FTIMP2H4FNFGFR1LIG3SKP2MUC4PSMB7PTPN21SULT1C1HSPB2UpHSPA1BCDC25CTTYH1CCNF

Paper: PMC2745430
